Paper: PMC4159236
Gene lists read by software from the paper's tables and supplementary files (Rummagene). Names were converted to human gene symbols, whatever the organism studied; row order is not kept.

Column: pone.0106501.s001.docx-0-Gene
Caption: absence and presence of HRV16, using the method described by Silver et al [27]. **Table S1**  Primer sequences for examination of gene expression by qPCR*.(DOCX)  Click here for additional data file
Genes (9): IFNA1, IRF1, IRF5, IRF7, MX1, OAS1, TLR7, TLR8, UBE2D2
